Source: Rummagene, which extracts columns of genes from supplementary tables. Genes are given as human symbols even where the study used another organism, and not in the table's order.

Genes (7): ENPP1 GJA1 IFIT3 ISG15 LRRC8A LRRC8C PTPRC
Column: 12974_2025_3658_MOESM1_ESM.pdf-2-Unnamed_0

Paper: PMC12838088
